Source: Rummagene, which extracts columns of genes from supplementary tables. Genes are given as human symbols even where the study used another organism, and not in the table's order.

Genes (9): CABLES2, FAM186A, RBBP8NL, POU5F1B, LAMA5, UTP23, ATF1, DIP2B, MUTYH
Column: mmc2.xlsx-S7b-Unnamed_3

Genes (29): EIF3H, BST1, CSE1L, CABLES2, COX14, LAMA5, POU2AF3, SMAD7, CERS5, OSBPL2, ATF1, ASIC1, TMT1A, POU5F1B, GOLGA8N, SIK2, ZNFX1, SLC11A2, UTP23, CPEB2, ARHGAP11A, PREX1, SMARCD1, TFCP2, LIMA1, POU2AF2, RAD21, RBBP8NL, DIP2B
Column: mmc2.xlsx-S8-Unnamed_8; mmc2.xlsx-S8-Unnamed_9

Genes (9): DIP2B, PREX2, SMAD7, ATF1, PIK3R3, MUTYH, POU2AF2, EIF3H, PREX1
Column: mmc2.xlsx-S9-Unnamed_5

Genes (1561): GTF2B, MRE11, PELP1, RFC2, RRAGB, MYB, FOXO4, COPS3, CTNNB1, NF2, DBP, RAB40B, PPP1CB, TRAPPC12, BUB1B, MLH1, ALYREF, EIF2B4, MAP2K3, CALCA, MAPK6, PMS1, MAPK1, PPID, GINS1, KIF3A, FANCM, MPV17, ITGAL, CSK, CABP4, DDR1, RNF31, ATXN7L3, BAIAP2L1, RBL2, NDUFA9, STAT6, RPP25, FLCN, ATG12, CYTH3, TSG101, RARA, CTCF, STAT1, ERBB4, RBM42, UBE2J2, DISC1, EXT1, IPO11, ORC5, YAP1, NOS3, ACAT1, MAP3K7, FKBP8, ATP5F1B, PPM1A, CLEC4C, CFH, PPP1CC, LDLRAP1, RPS3, ZAP70, SOX9, HADHB, FKBP1A, NRBP1, FANCF, PPIH, HGF, NEDD4, CFLAR, RAE1, MDC1, INSR, MRPL13, IRAK1, MAP2K5, MRTO4, NEB, LCK, DYNLL1, RUVBL1, PSMA3, CLEC5A, PTPRCAP, CRK, CHD3, CDKN2B, GNAS, SDAD1, CEP290, LEFTY1, MPHOSPH10, HNRNPA0, PARP4, PTBP1, HDAC1, PRKCA, DNM1, AKT2, KRR1, LIMA1, UBE2M, MGA, MYH9, SEC16B, CXCR3, PSMG2, VLDLR, ARRB2, SPHK2, MYO6, TUBA4A, TP63, MUTYH, CD81, FBXL18, ARHGEF11, GNAQ, NDUFV1, SOCS3, IRS1, YKT6, GDA, RPS6KA4, YIPF5, TRAF6, TBL1XR1, FCER1G, RPTOR, ECI2, IKBKG, H3C1, UBE2O, WDHD1, ULK3, MLX, RNF111, CCNT1, PSMA4, AGXT2, MEF2C, UBE2A, CRYGD, SNTG2, CLSPN, NFIC, COL23A1, LAMA2, CASP1, SIX2, ZFP90, CACNA1F, KAT5, ARHGEF3, CXXC1, DNMT3A, NR0B2, TAF15, MYD88, KLHL20, PAIP1, ROCK1, ACTR2, COPS5, GNL1, GNA11, GGA3, ETFB, PAK2, PRKAR2B, PAFAH1B1, H2AC14, WDR59, NCSTN, ADCY9, RPL18A, ARNT, CPAP, UBE2E2, SNRPA1, FSTL3, CLDN4, SORL1, VANGL1, CNOT1, UBE2C, STAG3, KIR3DL2, SMC4, BCL7B, PRKCSH, HSPA9, MYL12B, KLHL25, CS, SNU13, EHHADH, CBX4, RPS27A, WASL, EZH2, ITGA3, MYO9A, ELOVL1, GLP2R, RAMP2, INPP5E, PARP1, PTPN13, BTG2, SMC1A, PPP2R5A, ERBB2, SMARCD3, EIF2S2, BET1, HTT, NCAPG2, DDX6, WNT1, GRIN3B, FOS, PCGF6, KLRC2, AFAP1, CSNK2A1, ARHGAP26, CPEB1, TBP, RAD23A, FOXO1, DYNC1LI1, SKP1, UBC, FADS2, RPS6, GATA4, MCM3, STRADB, TECPR1, HLA-G, MDM2, CUL4A, MED8, FZD9, HTRA2, AKAP13, HSD17B10, TGFB1, LSM14A, COL1A2, CHUK, TUBA1B, PCBP1, IL6ST, FOXP3, MED15, IQCB1, TNFRSF13B, PTPN1, ACVR2B, UBE2L3, GUK1, TERF1, TIAM1, ACVR1, ARFGAP1, MAD2L2, CENPM, AFDN, ACACB, RPP21, RAC2, ASIC1, ASAP1, KIR3DL1, AGO3, TDRD1, DENND4C, MAP2K1, CRKL, DYNC1H1, PTPRC, PRICKLE1, BTRC, MRPL33, FCER2, POLR2C, BACE1, CHEK2, SMAD6, UCHL5, IRF2, C3, ITGB7, PTK2, NR1H2, TAL1, PLK4, IL2RB, CLTA, TOX4, CDK9, ARPC2, GABBR1, GALNT4, TAB1, PSMB4, BMP4, HSP90B1, RPL18, RIPK3, USF1, KIF2A, CNDP1, HNRNPL, EED, LARP4, EPHB1, RPS6KB2, TJP1, EXO1, RAD51C, CHRD, BIRC6, ZFYVE19, CD8A, ATF4, RFK, APAF1, RIPK2, CNOT7, DNMT1, HSP90AA1, CBLL1, AURKA, TNNI3, SF3B2, PTK6, LEF1, ATM, F2, PACS1, APPL1, LAMTOR1, MSN, HSD17B2, SMC3, EPHA2, PIGF, RBBP5, RPS11, IL4, HBEGF, ATP6V1C2, H2BC1, RAD23B, PARVB, BCKDK, NPM1, CLTCL1, HGS, CANX, SOCS4, BECN1, ITGB1, PDPK1, IQGAP1, DDB2, RGCC, CHAF1A, PITPNM1, TUBB, TOP1MT, S100A10, ITGAE, CD44, CXCR2, DIMT1, KAT8, BMP5, TXN, ACAD9, HYOU1, RAP1B, SMARCA4, PDGFRA, PARN, MAPK8, ARHGAP11A, PTPA, RACK1, ATP6V0E1, CDH1, HEY1, NEIL2, VASP, KIF23, PTPN4, BCL9, RALY, COX5B, UBE2D2, SMAD4, CCR5, ELOB, RPS23, CDC27, FN1, GNB3, LAMC1, GOSR2, S100A7, ITGA6, ATF1, SNAI1, ERCC1, DDX54, ACTN2, GAD1, RBBP7, TYROBP, FXN, SSR1, MTOR, GNAO1, MYL1, RIPK1, VPS16, PRKCI, PIK3C3, WDR82, SEC23A, FAS, PABPC1, DNAJC5, PKM, RFC1, RAB3IP, CYC1, SETDB1, ACAD10, TERT, RAD21, RPL35, RXRA, JAK1, RPSA, PLEKHF2, SERPINB2, DCTN1, KDR, BRSK2, DUSP8, CHMP2A, ANKRD45, RPS6KA5, PSMG3, XRCC6, CIT, HNRNPD, YWHAE, PABPC1L, NPAS3, WDR5B, C2, BRAP, AMH, GNAI1, RAN, CERS5, GRB2, SFN, RPL3, PRMT6, ELOC, EPAS1, AMOTL2, PIK3R3, ACOX3, AAAS, PSMD7, MRPS9, SH3GL2, RBM28, HUWE1, RPL10, CLEC4E, REV3L, BMAL1, AGT, SQSTM1, MAPK13, HLA-DQB2, DNAJC17, YEATS4, TRAF2, KHDRBS1, PRPF6, SMAD9, MIA3, H3-4, IL15, BACH2, DHX37, KLC2, TAX1BP1, COPB2, POLE2, CXXC4, CAT, CFP, ADM, STAT5B, ZDHHC21, EXOC2, CP, BAP1, POLA2, CABLES2, CTTN, MMP7, DDB1, PRKCQ, TNFRSF1A, INS, DTX1, FNIP2, SREBF1, NHP2, EID1, PNP, EFTUD2, CHEK1, SCAMP2, COL11A2, NINL, PNO1, RHO, EIF4A1, TNFRSF14, NTRK1, SRSF1, PDGFRB, PCK1, RPS12, RAC1, DDX18, NHERF1, FADS1, UBE2D3, SFMBT1, STRN4, ATXN7L1, GRIA4, CENPO, BTLA, NXN, CYP2E1, HDAC9, SHC1, SNAI2, ESPL1, GRIK2, YWHAZ, FBXW7, SF3A2, PICK1, GLI2, NFKBIA, NME7, IL2RG, CREBBP, RBM39, DACT1, EGF, RRAGA, IRF2BP1, KDM1A, SIGLEC1, BAX, MAPK14, PPP2R5B, TUBB2B, DDX56, DAAM1, PPP2CB, GATA6, SIN3A, EYA4, CDK7, JAK2, SUMO1, RPL6, CDK8, SNTA1, RAB11A, RPS21, ARF4, EP300, TOP2B, TAB2, EPGN, GALNT1, NOS1, APC, IMP3, DNAH1, ARF1, MAP3K3, MORF4L1, EIF4ENIF1, EIF3G, CYP3A4, IER3, FGFR1, CDKN2A, UBE2N, KIF11, ACBD5, TNF, AAR2, NDUFV2, RFC4, GRIN1, OTUD7A, SNW1, BAG4, SENP3, ERN1, ANAPC1, NUB1, AIPL1, ACOX1, SCD, NCOA1, CEP170, CHMP5, POLR2F, PAXIP1, RNASEL, RAB28, DHX33, USP33, RPP38, HDAC2, NPLOC4, ARC, H2AZ1, ATXN2, PATZ1, INPP5K, HDAC6, CENPS, SIRT1, MARCKS, BARD1, SMAD3, TNNT2, PTPN12, TARDBP, LRP6, ACVR2A, NPAS4, GLI1, POU2F1, MAP1LC3B, SNIP1, PTPN6, CCR3, MED1, SNRPA, CDK1, CHPT1, RAB10, GCG, VDR, ATR, ADAMTSL4, BRAF, SMAD2, HSD17B12, SIM2, RPL11, PPP5C, CLDN3, KAT2B, ING5, AMHR2, CAV1, HRAS, CSNK2A2, DDX5, CXCR4, KCNQ1, EIF3H, CEBPA, SPN, CENPL, FKBP5, PIK3R1, TLE3, ADNP, SOD1, GSK3B, HSPG2, TRMT112, BIN1, BMPR1A, DNLZ, ITGAV, GRIA1, MCM5, PLCG1, MAF, F7, GNG2, PEBP1, NIN, MYOD1, CCL2, CDK6, PSMC2, PTPN2, PLK1, PC, CENPN, PPP1R10, ITGA1, SEC16A, NRXN1, HLA-F, SZT2, CENPP, ADRM1, VTI1A, DCN, IMPDH1, GCKR, PRDX1, ATG3, KCNJ1, AP2M1, SNRNP200, PDS5B, PIGB, MLXIPL, BPTF, PTPN7, MAEL, HCFC1, CBL, RPS6KB1, KDM5B, NFKBIZ, HSPA14, GP1BA, DOK1, ALDH3B2, CCNA1, HLA-A, PFDN1, CHRAC1, ZNF644, SP1, CENPA, FZR1, CDC34, ADAMTS1, GNG13, NCOA3, BLK, AKAP5, ALDH3A2, SEC13, RLBP1, STUB1, DOK2, RNASEH2B, SMG5, RALA, ABCE1, PTMA, DNA2, JADE2, ESRRA, NDUFS2, DYNLRB1, ELAVL1, WDR12, TERF2, MSH2, SPDYA, AIP, RAF1, PRPF31, E2F1, PIGO, NOTCH2, CACNB4, EIF4B, ANAPC11, C1D, PARP2, CDK11A, LGR4, TRIM27, RMDN3, DROSHA, BCL11B, TET2, FOXO3, TFIP11, UBE2E3, CDC5L, PSMD6, GTPBP4, EGFR, SEC61A1, PPARA, RRM2B, VAV2, YWHAH, ATP2B4, RBBP8, MAP3K8, PIWIL1, JAM2, CERS2, XPO1, H4C6, SSTR3, CCT4, CTNNA1, UQCRC1, TOPBP1, ALDH2, SMARCD1, SLC2A8, ADRB2, TPX2, DDX39B, CDK5, ATP6AP2, SMARCC1, MAGI3, ATF2, SORBS3, NIF3L1, ASIC2, MRPS18B, PEX5, CCT7, RBM25, ZZZ3, CNIH2, SENP8, KIF3B, KIFC3, HSPA4, VPS4B, ACSL3, CASP9, CUL1, CORO2B, RAD50, TPM2, CHRM3, RASA1, SMARCA5, RNASEH2A, AP1G1, MNT, SLC25A3, KLC1, EEF2, PKD2, TRIM39-RPP21, BID, POU5F1B, BLNK, MRPL11, ACSS1, SPAST, FASN, AGTR1, AANAT, YY1, STX10, NOM1, PKIA, PRDX3, RFNG, MYBBP1A, PPP2R1A, RHOA, CRYAB, CYTH1, PHLPP1, BIRC3, TRPC4AP, GLIPR1, PPP3CC, MYC, ARHGEF1, SGMS1, TRRAP, EIF2S3, MEF2D, PLD2, TBX3, ITGB4, SMAD1, VCL, TOMM34, FZD4, CDH3, SYK, UBD, LAMA5, CASP8, FABP5, ATP6V0C, BOC, FAF1, EIF4G1, BYSL, PARG, SDHC, PIK3R2, NANOG, GNA12, CTBP1, MPDZ, ITGB3, CHMP2B, DLGAP3, UBA6, CRY1, CKS1B, TKT, TIMM21, CDX1, RNF4, PTGER2, CCT2, APP, DACH1, PRDM9, PIGU, HEXIM1, U2AF2, SSU72, SNX17, TP53, OMD, ITGB6, SNCA, MAPKAPK5, LPAR1, ORC2, B4GALT1, SNRPD2, PLPP2, CR2, UCKL1, PARD3B, STX17, RYR1, C5, PHF20, HMOX2, DUSP1, KLF5, COPS2, GCK, EHBP1, EPB41L1, MSRA, RPL28, SEMA5B, DBR1, UBE2W, CHSY1, SLK, OAZ1, CDK4, E2F6, KAT2A, GNAI2, UBTF, PPP1R18, FUS, H2AC1, KIR2DL3, CEP164, ACE, PDE1A, CCNE1, AKT3, AP2B1, XPC, SPATA13, CLTC, BANP, AHR, IL12RB1, GOLPH3L, PCM1, FGF7, GNGT1, SUPT16H, TAGLN3, LZTFL1, LUM, HELZ2, GABARAPL2, BMP7, MSTN, FEN1, RRM2, ITGA4, LTA, PML, NEDD4L, GPS1, PRMT5, TNIK, TDRD6, ADAM17, SERBP1, UPF3A, POU5F1, JUN, EPB41, PMPCA, PLEKHG6, DVL2, IRAK2, PROC, URB1, RPRD2, CARD9, CLK1, TNFRSF6B, RBX1, TRDN, POLG, HNRNPA1, PRKN, SKI, ABL1, PCNT, ECM1, PSEN1, FSHR, PAK1, CYCS, RHOB, TNNC1, PIK3CB, MAGOH, RPF2, CTDP1, PIGT, PPP2CA, LAMC2, H2AC20, PPP1R7, CD4, INHBA, ACAT2, CHMP4B, ABHD17B, TLR9, SLC2A4, SHH, SFXN3, GYPC, HDAC8, KCTD2, NRP1, BCL2L11, POLD1, MTREX, PPP1CA, CASP7, FPR1, HMOX1, TSPAN8, GAPDH, PRPS1L1, HES1, ABHD17C, PXN, ABCF1, ARAF, SELPLG, TICAM1, WWP1, PIF1, STX1A, POLD3, ERLEC1, MTA3, WAS, HADHA, HSPA5, GATA2, CSNK2B, TAF1A, MYL2, MYOZ1, ACAN, IL4R, BBS4, SGK1, FYN, MED31, CALM2, CXXC5, PRKACA, LAMA1, IDE, SYMPK, FMN1, MET, STAT2, DSCAM, ROCK2, NCAPH, NRG1, RBBP4, DHX32, IL11, DLD, ESR2, GAK, TSNAX, LHX2, ELP3, NIPBL, PEMT, ACADM, PPP1R12A, VAMP3, EIF4E, ATP6V1G2, UBE2G2, DAXX, ING4, GRIA2, SUPT3H, TP53INP2, GABBR2, UVRAG, CRYGC, IKBKB, SDHAF2, STAT3, ZNF274, RAB1B, DPM1, COPA, PLXNA1, HSP90AB1, RB1, CDC20, MARK1, RNF2, EDNRA, CORO1C, STAG2, ACTA1, PTEN, POLR2G, NDUFB3, SOCS1, STRN, FASLG, DLG1, ACSS2, MRPS7, NDUFAF5, HIF1A, REC8, CCND3, PPP1R15A, XPO5, AKAP9, SACM1L, CCT5, HMMR, PHB2, HSPA8, WDR18, EHD2, PRDX5, ELP2, PTGIR, ATP6V1B2, PRKCZ, ADCY7, BRCA2, KIF5C, DLG4, FBN1, BCL6, FBXO8, MLKL, TAF4, COX14, TOP1, FANCC, DDX55, EIF3B, PRKACB, PAN3, CALM1, MCM8, DHTKD1, STK24, VDAC1, ARF6, SEC22B, MT-CO2, LTBR, TFDP1, ELF1, KSR1, PPM1D, IL1RN, KALRN, STK11, CUL3, SSX2IP, KPNB1, STOML2, MAPT, KMT2D, ETV2, TRPV6, FOXG1, WT1, MRPS26, UTP23, CDC42, CAMK2B, POR, PARP9, PCNA, UBA1, WRN, THOC6, TEP1, ACTL6A, H2AC6, EGLN1, DFFB, PLG, CBLN1, ROMO1, ESCO1, UTP3, CSNK1D, FFAR1, LALBA, EPS8, BRCA1, YBX1, ETF1, ACACA, ITPA, SYCP3, PFDN5, WTAP, TGFBRAP1, CYB5A, CTNND1, ADAM10, SGPP1, NDUFAF6, HNRNPC, MAD2L1BP, PPP3CB, EEF1G, CHTF18, OPTN, HDAC4, AAMP, CARNS1, MAP3K5, FLT1, SOD2, POT1, KRAS, NDUFS7, FGF2, PA2G4, IHH, MEAF6, PRPF19, MCL1, TRIM28, KEAP1, ITIH4, GNA15, UBE2J1, TSC2, LTB, BLM, DHX38, NUP214, RAD51, EPC1, SNAPC4, CD19, MCM7, GDI2, MAPK3, CCDC88A, NFKB1, LYN, BIRC5, ATG5, RPS16, LDB1, NAT10, PFKL, KHSRP, UNC13B, TSC1, SMURF1, EBF1, CD22, TNFRSF10A, HNRNPK, NPRL2, TRMT6, KIT, RRAGC, PKD1, VIM, CPEB2, LAS1L, HLA-DQB1, AKT1, CHD8, SLMAP, BBS7, BRIP1, SNRPD3, CUL2, RTEL1, WBP4, PTPN11, STAT5A, HNRNPU, MAD2L1, SNAP29, RMI1, UBE2D1, GNB1, SUMO2, ESR1, TGFBR2, YWHAB, MRPS10, CASP3, YES1, RPA2, H3-7, PIK3CA, MUC1, LUC7L3, NCK2, CRIPTO, PTPRA, APEX1, NKX2-5, NCOR1, RANBP2, RPA1, AGO2, KPNA1, CAV2, DRG1, RUNX2, UBE2S, AP2A2, CASR, SMAD7, NCK1, RAB1A, UBQLN2, STAT4, CDC6, PEX14, RING1, HLA-DQA1, DVL1, PIK3C2A, MRPS21, ZFP57, TRIM21, ERBB3, ATP6V1A, PSME4, CCND1, SH2B3, PRNP, CDKN1A, RCVRN, SYNE1, SHANK2, DNAJB11, MAP1LC3A, ABAT, NOP53, NFE2L2, FANCG, GP5, BAZ1B, FURIN, DNAJC6, SRC, UBE2E1, NR3C1, RHOC, OS9, PPP3R1, SKP2, ANXA1, SYVN1, EPHX1, TSPAN12, DHX15, TEX10, UBR5, GNG8, BCL2L1, AR, CCNA2, CCL28, H2AX, EHMT2, METTL3, LIG1, TCP1, SNAP25, TCF7L2, VAPB, RPP14, THOC7, MAPKAP1, USP9X, FLOT1, ATG14, ESF1, EXOC3, PSMB6, SPTAN1, VCP, SEC24D, CBX3, F11R, UBE2I, CD74, RSL24D1, TTN, NFYB, SEMA3G, PIAS4, TBK1, ATF7IP, YIF1A, PPARGC1A, SCP2, B3GNT2, SNRNP70, CDK2, CDH6, ARHGEF25, MAPK12, CREB1, TIMELESS, CFTR, RRM1, RELA, HLTF, CRYAA, RBKS, OGT, CCNB1, SDHA, CCND2, PSMD4, SIRT3, NDUFB7, HKDC1, PPP2R3A, TRMT61B, TNFRSF1B, AXIN1, SF3B1, SELP, IRF1, KMT2A, ILF3, HEY2, RGS1, BRCC3, PRPF3, TCF4, L3MBTL2, PSMB9, BRD4, POLE, FANCD2, FST, SPOP, ITGB2, POLH, PRKAA1, SMURF2, HELLS, AGRN, PLK2, ATG7, SPRTN, PARP14, USO1, PPARG, NEDD8, DHX9, CDKN1B, PREX1, MAPRE3, PRKDC, FBL, CDC16, TBC1D7, VEGFA, DDOST, DDX23, NCOA2, CACNA1A, F9, NCR3, WDR5, SIRT7, HEATR1, UTP18, BMPR2, DNM2, HSPB1
Column: mmc2.xlsx-S12-Supplementary_table_12_Protein-protein_interaction_PPI_network_based_on_nominally_significant_genes_in_MAGMA_as_seeds

Paper: PMC11213623
